Source: Rummagene, which extracts columns of genes from supplementary tables. Genes are given as human symbols even where the study used another organism, and not in the table's order.

Genes (395): AASDHPPT ABCE1 ABCF1 ABCF2 ABHD17A ACTR10 ADAM9 ADRM1 AFG2A AIMP1 AKAP9 ALDOA AMOT ANTXR1 ANTXR2 ANXA6 AP2S1 AP3B1 ARFGEF1 ARHGDIA ARIH1 ARIH2 ARL15 ARL8B ARPC1B ARPC2 ARPC5 ASNS ATP6V0D1 ATP6V1C1 ATP6V1H ATXN10 AUP1 BABAM1 BABAM2 BAG2 BCAP31 BID BRCC3 BSG BUB3 BZW1 C3orf38 CACYBP CANX CCDC186 CCDC93 CCT2 CCT3 CCT5 CCT6A CCT8 CDC45 CDIP1 CDK1 CDK16 CDK4 CELF1 CEP131 CEP68 CFAP45 CHIC2 CHORDC1 CIP2A CIZ1 CKAP2 CKAP5 CLASP1 CLIC4 CLINT1 CLPTM1 CLTC CNOT4 COPA COPE COPS3 CRYL1 CSNK1A1 CSNK2B CUL2 CXADR CYP8B1 CYRIB DCAKD DDB1 DDX3X DHFR DIABLO DMPK DNAJA1 DNAJB6 DNAJC12 DNAJC5 DNAJC7 DNAJC8 DYNC1I2 DYNLL1 EEF1D EEF1G EEF2 EHD4 EIF3A EIF4A1 EIF4G1 EMD ENO1 ENSA EPRS1 ERH ETNK1 EZR FANCD2 FKBP4 GANAB GAPDH GART GGPS1 GLI2 GNA11 GNAI3 GNAS GOLM1 GOLPH3L H1-2 H1-4 H4C1 HAT1 HERC2 HINT3 HMGN1 HMGN5 HNRNPA1 HNRNPA2B1 HNRNPA3 HNRNPC HNRNPD HNRNPF HNRNPH3 HNRNPK HNRNPM HNRNPR HNRNPU HS6ST1 HSP90AA1 HSP90AB1 HSPA1L HSPA4 HSPA5 HSPA8 HSPB1 HSPBP1 HSPH1 HTRA2 HUWE1 IARS1 IFNGR1 IGF2BP1 ILF2 IMPDH2 IQGAP1 IQGAP2 ITCH ITM2B KCTD10 KDM3B KPNA2 LAPTM4A LDHA LDHB LMNB2 MACROH2A1 MACROH2A2 MAD2L1 MAGED2 MAPRE2 MARCKS MCL1 MCM6 MCM7 MCUR1 MECOM MERTK MGRN1 MIB1 MINDY3 MIOS MORF4L2 MSN MTX1 MUC5B MYH7 MYO6 NAA10 NAA15 NAA50 NAP1L1 NCAPG NCAPG2 NDFIP1 NDFIP2 NF2 NGLY1 NME7 NONO NPM1 NRDC NSFL1C NT5DC1 NUDT21 OCLN OLA1 PAFAH1B1 PAICS PARP4 PCBP2 PCGF3 PCLAF PCNA PDCD6IP PDIA3 PFKFB3 PFN2 PGD PGK1 PGRMC1 PIBF1 PIP5K1A PIP5K1C PITPNB PLS1 PLSCR1 PNMA1 POLR2B PPID PPP1R12A PPP2CA PPP2R1A PRDX1 PRKAR1A PSAT1 PSMA1 PSMA3 PSMA4 PSMA6 PSMA7 PSMB4 PSMC1 PSMC4 PSMC5 PSMD1 PSMD10 PSMD2 PSMD3 PSMD4 PSMD7 PSME3 PTGES3 PTOV1 PYGL RAB11A RAB11B RAB13 RABGEF1 RAC1 RACK1 RAD18 RAD23A RAD23B RAN RANBP1 RANGAP1 RARS1 RBBP4 RBM4 RBMX RDX RHOA RLIM RNF5 RPA1 RPA2 RPL11 RPL15 RPL19 RPL23A RPL24 RPL29 RPL30 RPL6 RPLP0 RPLP2 RPS10 RPS13 RPS15 RPS2 RPS20 RPS27A RPS3 RPS6 RPS7 RPSA RTRAF RUVBL2 SAE1 SCAMP1 SCAMP3 SCAMP4 SEC62 SERPINH1 SLC12A2 SLC12A7 SLC16A1 SLC19A1 SLC1A5 SLC26A2 SLC29A1 SLC38A3 SLC39A3 SLC3A2 SLC6A15 SLC7A1 SLC7A5 SNAP23 SND1 SNRNP40 SPART SPTBN1 SRP68 STMN1 STT3A STX12 STX3 STX4 STX5 SUMO1 SUMO2 SUMO3 SYNCRIP SYNGR1 SYNGR2 TACC3 TARDBP TBC1D13 TBC1D9B TCP1 TIMM13 TIMM8A TLN1 TM9SF3 TMEM230 TMEM59 TNNC1 TOMM70 TOPORS TP53 TPD52 TPI1 TPM3 TRIM11 TRIM28 TRMT112 TSN TUBB TXLNG UBA1 UBAC1 UBE2N UBE2O UBE2T UBFD1 UBR4 UCHL1 UCK2 VAMP7 VAPA VCL VCP VPS8 VTI1B WARS1 WASHC4 WDR5 XIRP2 XRCC5 YARS1 YBX1 YIPF4 YWHAB YWHAE YWHAG YWHAQ YWHAZ ZDHHC20 ZNRD2 ZWINT
Column: 41420_2026_3095_MOESM5_ESM.xlsx-GlyGly_sites-Unnamed_27

Paper: PMC13187139
